Source: Rummagene, which extracts columns of genes from supplementary tables. Genes are given as human symbols even where the study used another organism, and not in the table's order.

Genes (37): ABCF1 ATAT1 CCHCR1 CDSN DDR1 DDX39B DHX16 FLOT1 GABBR1 GNL1 GTF2H4 IER3 MCCD1 MDC1 MICA MOG MRPS18B NRM POLR1H POU5F1 PPP1R10 PPP1R11 PPP1R18 PRR3 PSORS1C2 RNF39 RPP21 SFTA2 TCF19 TRIM10 TRIM15 TRIM26 TRIM31 TRIM40 TUBB2A VARS2 ZFP57
Column: 12864_2015_1992_MOESM3_ESM.docx-0-Gene_Symbol

Genes (39): ABCF1 ATAT1 CCHCR1 CDSN DDR1 DDX39B DHX16 FLOT1 GABBR1 GNL1 GTF2H4 IER3 MCCD1 MDC1 MOG MRPS18B MUCL3 NRM OR2H1 POLR1H POU5F1 PPP1R10 PPP1R11 PPP1R18 PRR3 PSORS1C2 RNF39 SFTA2 TCF19 TRIM10 TRIM15 TRIM26 TRIM31 TRIM39 TRIM40 TUBB UBD VARS2 ZFP57
Column: 12864_2015_1992_MOESM3_ESM.docx-1-Gene_Symbol

Paper: PMC4613773
